Paper: PMC9984901 (part 3 of 3)
Gene lists read by software from the paper's tables and supplementary files (Rummagene). Names were converted to human gene symbols, whatever the organism studied; row order is not kept.

Column: mmc5.xlsx-Exogenous_coIP_N-Myc_antibody-Unnamed_2
Caption: Supplementary Table 5
Genes (1021): AAR2, AARS1, ABCD3, ABCE1, ABCF2, ACAA2, ACACA, ACADM, ACADVL, ACAT1, ACIN1, ACLY, ACO1, ACO2, ACOT7, ACOT9, ACP1, ACTA1, ACTB, ACTL6A, ACTN1, ACTN4, ACTR1A, ACTR2, ADAR, ADH5, ADNP, ADSL, AGK, AGPS, AHCY, AHSA1, AIFM1, AIMP1, AIMP2, AK2, AK4, AKAP8, AKAP8L, ALDH18A1, ALDH1B1, ALDOA, ALYREF, AMBRA1, AMOT, ANXA2, ANXA5, ANXA6, AP1M1, AP2M1, API5, APRT, ARCN1, ARF3, ARF4, ARG1, ARHGDIA, ARMCX3, ASNS, ATAD3A, ATAD3B, ATP1A1, ATP1B3, ATP2A2, ATP5F1A, ATP5F1B, ATP5F1C, ATP5MF, ATP5PB, ATP5PD, ATP5PO, ATXN2, ATXN2L, AURKA, AZGP1, BAG2, BAG4, BCAS2, BCLAF1, BCOR, BLMH, BLVRB, BOP1, BSG, BSN, BTF3L4, BUB3, C1QBP, CA1, CA2, CACYBP, CAD, CALML5, CALR, CALU, CAMK2B, CAMK2D, CAND1, CANX, CAP1, CAPNS1, CAPRIN1, CAPZA1, CAPZB, CARM1, CASP14, CAT, CAVIN1, CBR1, CBX3, CCAR2, CCDC47, CCNT1, CCT2, CCT3, CCT4, CCT5, CCT6A, CCT7, CCT8, CDC37, CDC5L, CDC73, CDK1, CFL1, CHCHD3, CHD2, CHD4, CHLSN, CHMP4B, CHTF18, CHTOP, CIRBP, CKAP4, CKB, CKMT1A, CLIC1, CLTA, CLTC, CNP, COPA, COPB1, COPE, COX4I1, COX5B, CPNE3, CPSF1, CPSF2, CPSF3, CPSF4, CPSF6, CPSF7, CS, CSDE1, CSE1L, CSNK2A1, CSNK2A2, CSNK2B, CSRP1, CSRP2, CSTA, CSTB, CTBP2, CTNND1, CTPS1, CTR9, CTSC, CTSD, CYB5R3, CYC1, DAP3, DARS1, DAXX, DAZAP1, DBN1, DBT, DCAF7, DCD, DCTN1, DDB1, DDOST, DDT, DDX1, DDX17, DDX18, DDX21, DDX23, DDX39A, DDX3X, DDX41, DDX5, DDX6, DHX15, DHX30, DHX9, DIS3, DKC1, DLAT, DLD, DLST, DNAJA1, DNAJA2, DNAJB6, DNAJC11, DNM1L, DNM2, DNTTIP2, DOCK7, DPM1, DPYSL2, DR1, DSC1, DSG1, DSP, DSTN, DYNC1H1, ECHS1, ECI2, ECM1, EEF1A1, EEF1A2, EEF1B2, EEF1D, EEF1E1, EEF1G, EEF2, EFTUD2, EIF1AX, EIF2S1, EIF2S3, EIF3A, EIF3B, EIF3C, EIF3D, EIF3E, EIF3F, EIF3G, EIF3H, EIF3I, EIF3L, EIF4A1, EIF4A3, EIF4B, EIF4E2, EIF4G1, EIF4G2, EIF4H, EIF5A, EIF5B, EIF6, ELAVL1, ELAVL4, EMD, ENO1, EP400, EPB41L2, EPPK1, EPRS1, ERCC1, ERCC4, ERH, ERP29, ESF1, ETF1, ETFA, ETFB, EWSR1, EXOSC3, EZR, FAF2, FAM120A, FAM120B, FAM168A, FARSA, FARSB, FASN, FBL, FEN1, FGG, FH, FHL1, FIP1L1, FKBP1A, FKBP3, FKBP4, FLNA, FLNC, FN1, FOXK1, FRG1, FSCN1, FUBP1, FUBP3, FUS, FXR1, G3BP1, GAA, GALK1, GANAB, GAPDH, GAR1, GART, GATA6, GATAD2B, GDI2, GGCT, GGH, GLO1, GLRX3, GMPS, GNAS, GNB2, GNL3, GOT1, GOT2, GPI, GRHPR, GRN, GRWD1, GSK3B, GSPT2, GSR, GSTO1, GSTP1, GTF2I, GTF3C1, GTF3C2, GTF3C3, GTF3C4, GTF3C5, GTPBP4, H1-0, H1-10, H1-4, H2AX, H2AZ2, H2BC13, H2BC3, H3C1, H4C1, HACD3, HADH, HADHA, HADHB, HBA1, HBB, HBD, HBS1L, HCFC1, HDAC2, HDGF, HDHD5, HEXIM1, HK1, HMGB1, HMGB2, HNRNPA0, HNRNPA1, HNRNPA2B1, HNRNPA3, HNRNPAB, HNRNPC, HNRNPD, HNRNPDL, HNRNPF, HNRNPH1, HNRNPH2, HNRNPH3, HNRNPK, HNRNPL, HNRNPM, HNRNPR, HNRNPU, HNRNPUL1, HNRNPUL2, HP, HPRT1, HSD17B10, HSD17B11, HSD17B12, HSD17B4, HSP90AA1, HSP90AB1, HSP90B1, HSPA1A, HSPA4, HSPA5, HSPA8, HSPA9, HSPB1, HSPD1, HSPE1, HSPH1, HUWE1, IARS1, IBA57, IDH2, IDH3B, IGF2BP1, IGF2BP3, IGLL5, IK, ILF2, ILF3, IMMT, IMPDH2, INTS12, IPO4, IPO5, IPO9, IQCB1, IQGAP2, IRS4, IWS1, JUP, KATNAL2, KHDRBS1, KHDRBS3, KHSRP, KIDINS220, KIF23, KIF5B, KPNA1, KPNA2, KPNA6, KPNB1, KPRP, KRT18, LAMP1, LARP1, LARS1, LAS1L, LBR, LDHA, LDHB, LETM1, LGALS1, LMNA, LMNB1, LMNB2, LONP1, LOX, LRPPRC, LRRC47, LRRC59, LSM14A, LTA4H, LUC7L2, LUC7L3, LYAR, MAGED2, MAP4, MAP7, MAP7D1, MAPK1, MARCKS, MATR3, MAX, MCCC2, MCM3, MCM4, MCM5, MCM6, MCM7, MCRS1, MDH1, MDH2, MDN1, MEX3A, MFAP1, MIF, MOV10, MRE11, MRPL16, MRPL23, MRPL50, MRPS11, MRPS14, MRPS22, MRPS25, MRPS26, MRPS27, MRPS34, MRPS7, MRTO4, MSH6, MSN, MT-CO2, MTA1, MTCH2, MTHFD1, MTHFD1L, MYBBP1A, MYCN, MYH10, MYH9, MYL12A, MYL6, MYO1B, MYO1C, MYO6, NAA10, NAA15, NACA, NAMPT, NAP1L1, NAP1L4, NARS1, NASP, NAT10, NCCRP1, NDUFA10, NDUFA12, NDUFA7, NDUFA9, NDUFB10, NDUFS1, NDUFS3, NDUFS5, NDUFS7, NDUFS8, NIFK, NIPSNAP1, NIPSNAP2, NME1, NME2, NOC3L, NOC4L, NOL9, NONO, NOP14, NOP2, NOP56, NOP58, NPEPPS, NPM1, NSF, NSUN2, NTPCR, NUCLEOLIN, NUDC, NUDT21, NUFIP2, NUMA1, NUP153, NUP210, NUP93, NUSAP1, NXF1, OAT, OLA1, ORC5, OTUB1, OTUD4, P4HA1, P4HB, PA2G4, PABPC1, PABPC4, PABPN1, PAICS, PAPSS2, PARK7, PARP1, PCBP1, PCBP2, PCK2, PCMT1, PCNA, PDCD11, PDCD6, PDCD6IP, PDHA1, PDHB, PDIA3, PDIA4, PDIA6, PEBP1, PEPD, PES1, PFDN2, PFKL, PFKM, PFKP, PFN1, PGAM1, PGAM5, PGD, PGK1, PGM1, PGRMC2, PHB1, PHB2, PHGDH, PIN1, PKM, PKP1, PLOD1, PLOD2, PLOD3, PLS3, PML, PNN, PNP, POLDIP3, POLR2B, PPHLN1, PPIA, PPIB, PPID, PPIL3, PPP1CA, PPP1CB, PPP1R10, PPP1R13L, PPP2R1A, PRCC, PRDX1, PRDX2, PRDX3, PRDX4, PRDX5, PRDX6, PRKCSH, PRKDC, PRKRA, PRMT1, PRMT5, PRPF19, PRPF31, PRPF4, PRPF40A, PRPF6, PRPF8, PRPH, PRPS1, PRRC2A, PRRC2B, PRRC2C, PSAT1, PSMA1, PSMA2, PSMA3, PSMA5, PSMA6, PSMA7, PSMB1, PSMB5, PSMC1, PSMC2, PSMC3, PSMC4, PSMC5, PSMC6, PSMD1, PSMD13, PSMD14, PSMD2, PSMD3, PSPC1, PTBP1, PTCD3, PTGES3, PTGFRN, PUF60, PYCR1, PYCR2, PYCR3, PYGB, PYGL, RAB13, RAB1B, RAB5C, RAB6A, RAB7A, RACK1, RAD50, RAI14, RALY, RAMAC, RAN, RANBP1, RANBP2, RANGAP1, RAP1B, RARS1, RBBP4, RBBP7, RBFOX2, RBM10, RBM14, RBM15, RBM22, RBM25, RBM26, RBM27, RBM3, RBM33, RBM39, RBM4, RBM7, RBM8A, RBMX, RCC1, RCC2, RCN1, RDH11, RFC1, RFC2, RFC3, RFC4, RFC5, RNF2, RNH1, RNMT, RNPS1, RO60, RPA1, RPA3, RPL10, RPL10A, RPL11, RPL12, RPL13, RPL13A, RPL14, RPL15, RPL17, RPL18, RPL18A, RPL19, RPL21, RPL22, RPL23, RPL23A, RPL24, RPL27, RPL27A, RPL28, RPL3, RPL30, RPL31, RPL32, RPL34, RPL35, RPL35A, RPL36, RPL36AL, RPL37A, RPL38, RPL39, RPL4, RPL5, RPL6, RPL7, RPL7A, RPL8, RPL9, RPLP0, RPLP2, RPN1, RPN2, RPS10, RPS11, RPS12, RPS13, RPS14, RPS15, RPS15A, RPS16, RPS17, RPS18, RPS19, RPS2, RPS20, RPS21, RPS23, RPS24, RPS25, RPS26, RPS27, RPS27A, RPS28, RPS29, RPS3, RPS3A, RPS4X, RPS5, RPS6, RPS7, RPS8, RPS9, RPSA, RRM1, RRP1B, RSL1D1, RTCB, RTRAF, RUVBL1, RUVBL2, S100A7, S100A8, S100A9, SACK1H, SAFB, SAFB2, SAMHD1, SAMM50, SART1, SBSN, SCYL1, SDHA, SDHB, SEC16A, SEC23A, SEC61A1, SEC61B, SERBP1, SERPINB12, SERPINB3, SERPINH1, SET, SF1, SF3A3, SF3B1, SF3B2, SF3B3, SF3B4, SF3B6, SFPQ, SFXN1, SH3TC2, SHMT1, SHMT2, SLC16A1, SLC25A1, SLC25A10, SLC25A11, SLC25A12, SLC25A13, SLC25A22, SLC25A24, SLC25A3, SLC25A4, SLC25A5, SLC25A6, SLC27A4, SLC3A2, SLIRP, SLU7, SLX4, SLX4IP, SMARCA4, SMARCA5, SMARCD2, SMARCE1, SMC1A, SMC2, SMC3, SMC4, SMTN, SMU1, SNRNP200, SNRNP40, SNRNP70, SNRPA, SNRPB, SNRPD1, SNRPD2, SNRPD3, SNW1, SOD1, SON, SPTAN1, SPTBN1, SRI, SRM, SRP14, SRP68, SRP72, SRP9, SRPRB, SRRM2, SRRT, SRSF1, SRSF10, SRSF2, SRSF3, SRSF5, SRSF6, SRSF7, SRSF9, SSB, SSBP1, SSR4, SSRP1, ST13, STAU1, STIP1, STMN1, STOML2, STRAP, STUB1, SUCLA2, SUGP2, SUPT5H, SYMPK, SYNCRIP, SYNPO2, TAF15, TAGLN2, TALDO1, TAOK3, TARDBP, TARS1, TBC1D1, TBCB, TCERG1, TCOF1, TCP1, TECR, TEX10, TFRC, TGM1, TGM3, THRAP3, TIAL1, TIMM44, TKT, TLN1, TMED10, TMED2, TMEM33, TMPO, TOMM20, TOMM40, TOP2A, TP53, TPI1, TPM3, TPR, TPT1, TRA2A, TRA2B, TRAP1, TRIM21, TRIM28, TRIM33, TRIP13, TRMT10C, TRRAP, TSLIG2, TSLIG3A, TSLIG3B, TSPO, TTN, TUBA1C, TUBB, TUBB3, TUBB6, TUFM, TXN, U2AF1, U2AF2, UBA1, UBAP2L, UBE2I, UBE2L3, UBE2V1, UBR5, UBXN1, UCHL1, UPF1, UQCRC1, UQCRC2, USP7, UTP14A, VAPA, VARS1, VCL, VCP, VDAC1, VDAC2, VDAC3, VEZT, VIM, VIRMA, VPS4A, WAPL, WARS1, WDR12, WDR33, WDR5, WDR77, WDR82, WRNIP1, WTAP, XIRP2, XPO1, XRCC5, XRCC6, XRN2, YARS1, YBX1, YBX3, YLPM1, YTHDC1, YTHDF2, YWHAB, YWHAE, YWHAG, YWHAH, YWHAQ, YWHAZ, ZC3H11A, ZC3HAV1, ZFR, ZNF207, ZNF326, ZNF638, ZNF91
